Source: Rummagene, which extracts columns of genes from supplementary tables. Genes are given as human symbols even where the study used another organism, and not in the table's order.

Genes (5): EBF2, ECT2L, FTO, PRDM6, SSPN
Column: 13058_2022_1570_MOESM2_ESM.xlsx-Table_S4-Unnamed_3; 13058_2022_Article_1570.nxml--Gene
Caption: the 1000 Genomes Phase 3 version 5 reference panel separately by study and platform [**2**]  Additional file 2: Table S1. Number of GWAS subjects by study and platform. Table S4. GWAS results of significant V loci for all V assessments and models. Table S5. Lookup results of 72 MD phenotype SNPs in GWAS of V. Table S6. Lookup results of 195 breast cancer SNPs in GWAS of V. Table S7. Genetic correlation results of all V assessments and models. Table S8. SNP-set test results of all V assessments and models

Paper: PMC9639267
